Source: Rummagene, which extracts columns of genes from supplementary tables. Genes are given as human symbols even where the study used another organism, and not in the table's order.

Genes (258): AADAT, ABCA3, ABHD3, ABLIM1, ACTG1, ADAM9, ADAMTS19, ADK, AGMO, AGRN, AKR1B10, ALDH7A1, ALDOC, ANKRD22, ANOS1, ANXA1, ANXA2, AP1AR, AP1M2, ARHGDIA, ARHGDIB, ARL16, ARL4A, ARL5A, ATP5F1D, BCCIP, BCKDHB, BCL11A, BEX5, BLVRA, BZW1, CACNA1H, CACYBP, CAVIN3, CBS, CCL14, CCL20, CCNC, CCT6A, CDH11, CDK2, CDK2AP2, CENPK, CFAP298, CHEK2, CHMP2A, CHORDC1, CHST13, CIAO1, CIBAR1, CINP, CLEC2D, CORO1B, CPD, CPNE1, CPQ, CSAG1, CSAG2, CSDE1, CST1, CSTF2, CTAG2, CTNNB1, CTSA, CTSO, CTTN, CXCL8, CYBRD1, DEFA1B, DEFA5, DEFA6, DEPDC1B, DHRS2, DKK1, DKK4, DNASE2B, DPAGT1, DTD2, DYRK1A, EGR1, EIF3B, ELOVL7, EPHB2, EPHX4, ERAP2, FABP6, FAM178B, FBXL6, FERMT1, FGF9, FOXRED1, FSTL5, FYTTD1, FZD2, GAL, GFM2, GOLGA1, GP2, GPAA1, GPHRB, GRIN1, GSTT1, GTF3C1, HACD1, HENMT1, HNRNPA1, HOXB8, ICA1, IFITM1, INTS13, KCNT1, KDM5B, KHDRBS3, KHSRP, KIAA1549L, KPNA2, KRT20, LBR, LITAF, LRRC40, LYPLA1, LYRM1, LYSMD2, MAGEA12, MAGEC1, MANEA, MAP6D1, MAPK3, MARK2, MAT2B, MCM7, MDK, MEA1, MED18, MEST, MICB, MMP15, MOB1A, MRPS18B, MSMO1, MST1, MT1H, MT1M, MT4, MTF1, MUC5AC, MXD3, MYO9B, NBL1, NDUFAF7, NELFB, NET1, NPTX1, NR3C2, NRCAM, OAS3, OGFOD3, OTC, PAGE1, PEG10, PFDN1, PGAM5, PITX2, PLAAT4, PODXL2, POLD4, POLR3G, POR, PPM1A, PPP1R2C, PRKCZ, PRKDC, PRSS1, PSMG1, PSPC1, PTOV1, PYCARD, PYROXD1, RAB38, RABAC1, RACK1, RBM10, RETREG1, RFXAP, RHBDL1, RHOBTB3, RNF103, ROBO1, RPL37, RPL6, RTL8C, RUBCNL, RUMY2, SACS, SCAMP1, SCRN1, SCYL1, SDCBP, SEMA3E, SEMA4B, SERINC3, SERPINI1, SGTA, SH3GL3, SHISA2, SHISA5, SHROOM3, SIMC1, SIRPA, SLC25A10, SLC39A5, SOD2, SORD, SPHK2, SPRTN, STARD10, STING1, STMN3, STXBP2, TBL3, TCEA1, TDO2, TFF1, TFF2, THOC6, TMEM125, TMEM145, TMEM256, TMEM33, TMEM35A, TMEM74B, TMPO, TSC22D1, TSPAN3, TUBA1A, TUBB3, TVP23B, TWF1, U2AF1, UBA1, UBE2L6, UBL7, UGT1A6, USH1C, VARS1, VCAN, VPS28, WDR43, WTAP, XPO4, XPOT, YWHAE, ZC3H12C, ZC3H3, ZNF185, ZNF260, ZNF581, ZNF728
Column: pone.0159899.s002.xlsx-Sheet1-Unnamed_1
Caption: assays and found that KLF12 overexpression resulted in alteration of multiple genes, including EGR1 (**S1 Table**)  Overexpression of KLF12 alters multiple gene expression.Differences in gene expression between GFP (Control) and KLF12 overexpression (KLF12) were considered statistically significant if P < 0.001.(XLSX)  Click here for additional data file

Paper: PMC4956169
